Gene lists read by software from the paper's tables and supplementary files (Rummagene). Names were converted to human gene symbols, whatever the organism studied; row order is not kept.

Genes (5): CD14 GAPDH LTF S100A8 TRIB1
Column: ijms-26-02426.nxml-Table_2-Gene_Name

Paper: PMC11942362
